Gene lists read by software from the paper's tables and supplementary files (Rummagene). Names were converted to human gene symbols, whatever the organism studied; row order is not kept.

Genes (10): CUL4B FAU MATR3 POLR2K KDR SSB CEP290 UBE2V2 SUMO1 PRPF40A
Column: mmr-22-06-4743.nxml--Gene
Caption: (Fig. 5C). The changes in expression in the top 10 genes are shown in **Table III**  Expression change of the top 10 differentially expressed mRNAs based on MNC centralityUBE2V2SUMO1SSBFAUCEP290POLR2KCUL4BMATR3KDRPRPF40A

Paper: PMC7646891
